Paper: PMC12336681
Source: Rummagene, which extracts columns of genes from supplementary tables. Genes are given as human symbols even where the study used another organism, and not in the table's order.

Column: main.nxml--Gene_name
Genes (12): PRDX4 PDIA4 GPX7 TXNIP SOD1 HSPA5 GPX8 CAT TXN PDIA6 ERO1A CYP4V2
